Gene lists read by software from the paper's tables and supplementary files (Rummagene). Names were converted to human gene symbols, whatever the organism studied; row order is not kept.

Genes (5): ASAH1, GC, KL, NDUFB6, NTS
Column: iovs-65-8-39.nxml-Table_1-Abbreviation

Paper: PMC11268446
